Paper: PMC6608952
Gene lists read by software from the paper's tables and supplementary files (Rummagene). Names were converted to human gene symbols, whatever the organism studied; row order is not kept.

Column: pone.0219165.s003.xlsx-elderly-genes; pone.0219165.s003.xlsx-accelerated_proliferation-Unnamed_0; pone.0219165.s003.xlsx-UVB_irradiation-Unnamed_0
Caption: using the ΔΔCt methodology [40] and keeping HDF from young donors as a control [**S3 File**]  Gene expression analysis.Gene expression levels were estimated using the ΔΔCt methodology and keeping HDF from young donors as a control.(XLSX)  Click here for additional data file
Genes (22): CXCL8 IL10 IL1A IL1B IL6 LMNA MMP1 MMP10 MMP12 MMP13 MMP14 MMP2 MMP3 MMP7 MMP8 MMP9 PTGS2 TIMP1 TIMP2 TIMP3 TIMP4 TP53

Column: pone.0219165.s003.xlsx-IPA_comparison_analyses-2000-2019_QIAGEN_All_rights_reserved; pone.0219165.s003.xlsx-fold_change-Unnamed_0; pone.0219165.s003.xlsx-fold_change-Unnamed_5
Genes (29): CASP3 COL1A1 COL1A2 COL3A1 COL4A1 COL7A1 CXCL8 IL10 IL1A IL1B IL6 LMNA MMP1 MMP10 MMP12 MMP13 MMP14 MMP2 MMP3 MMP7 MMP8 MMP9 PTGS2 SIRT1 TIMP1 TIMP2 TIMP3 TIMP4 TP53
